Paper: PMC4424892 (part 3 of 6)
Gene lists read by software from the paper's tables and supplementary files (Rummagene). Names were converted to human gene symbols, whatever the organism studied; row order is not kept.

Column: 12864_2015_1541_MOESM3_ESM.xlsx-S2_-_B-Additional_Table_S2_-BJ_Mutually_Exclusive_Exons_Ct-ERβ
Genes (441): BRD10 UHRF2 RAP1GAP2 TMC4 PARP12 CAMSAP1 ORC4 TUSC3 NAT1 ELMOD3 RFTN1 LTBP4 PKHD1 ENO3 TOMM40L WRN LIN54 MIPOL1 SPOP GXYLT2 VEPH1 CTNS AP1G2 INTS9 TBC1D5 TRAIP WDR35 PIGX KIFC3 PIKFYVE BTBD7 DHDDS DMXL1 FANCI CSAD GSN CEP295 IQGAP3 SLC17A5 POC1B FANCD2 PUS7 DENND2C COP1 IL17RB TBC1D32 DEPDC5 CD44 ANXA2 FLOT2 NAA16 POLL GPI DLG1 HACE1 SCUBE2 LY6G5C DNA2 MAD1L1 EOGT CDKL3 CCDC66 MANBA CLDN7 MRPL48 TRPM7 TUBGCP4 ZNF438 SCRIB UBE3A SGK3 HGS ENOSF1 APBB2 MPV17 KAT6B AMMECR1L SLC9B1 KPNA5 KLHL20 OGDH THRB MRPL55 VWA8 TMTC3 TOGARAM1 ACOT8 PTGES3L-AARSD1 LARP1B TOM1L2 DAG1 NXPE3 ENTPD6 TBC1D12 XRN1 DBNL TMEM209 TSNAX ATXN2 TET2 TATDN3 INO80 GPR137B FPGS IMMP1L EIF4G3 RAB3GAP2 FANCG CASP8 JADE1 CRELD1 ACADM DCAF17 MCUR1 FAM149A DICER1 MUC1 MFSD8 TBC1D25 ZNF451 YPEL5 DGKE RET KIF13A ZYG11A FUNDC1 CEP76 RAD51D UBA2 SIPA1L1 PIGO TASP1 EPB41L2 RANBP17 ZNF562 NBEAL1 SPG11 LRCH3 TOP6BL VMP1 C22orf39 SMPD4 PMS1 SEC16A PTK2 CYP20A1 CDK18 CRCP KNTC1 TBC1D4 SIRT3 NFKB1 TARBP1 RIPK1 CACUL1 TAF6 SLC35A5 ST8SIA4 HDAC8 DNM1L WDR41 PTGR2 CDK19 MARK2 FBXL19 PRIMPOL TAFAZZIN IQCK BRIP1 CARS1 EFR3B FAM204A NMRK1 MSTO1 MBOAT2 N4BP2L2 ABCB9 DCAF6 HEATR5A VAPB CCDC91 FAM184A ZHX3 CCDC83 CPNE1 BAZ1A IFTAP BACE2 ALG13 ZGRF1 SNX19 CPLANE1 ASCC3 IRF5 CHD7 PRUNE1 SCMH1 ARHGAP4 ESCO1 MTHFSD CERT1 BABAM2 USP37 WDR12 PRKX TRAPPC13 YY1AP1 FGGY DISC1 ULK4 TBC1D31 HNRNPM RBM28 INTS4 NBEA TCTN2 ACHE IL17RC GIGYF2 VEZT ZNF532 UPF2 MACF1 ABCD4 ZNF621 SLC2A11 HSF2BP HPSE TSC1 FKBP15 SYT7 PPRC1 DRC8 IFT140 ZFYVE27 SPATS2 ERCC6L2 UBR3 MRNIP USP48 TANC1 HAUS2 ANO10 FANCM RYK TMEM245 PCCA PLSCR1 FAM76A TFDP2 PTCD2 CNOT2 POMT1 PARPBP ZNF211 RELCH TCP11L1 LMBR1L TASOR PHYKPL CSGALNACT2 HSF4 ABCC3 HPS5 UPF3A WASF1 ABCC1 TMTC4 ZDHHC5 FAM120C TRMT1 ST7L ARHGAP21 FNIP1 FBXL13 GTPBP10 AGAP1 WDR19 TTC13 SLC35B3 FARP2 MCPH1 ANKRD6 SRBD1 SH3BGRL2 MFN1 TANGO2 TMBIM6 TARDBP GCC2 RANBP3 KRAS SLC11A2 TSPAN14 SPAG1 CCDC138 TTC23 TXLNA BBOF1 UGP2 SLX4IP WDR7 SLC2A8 KLHL8 CHFR NEK5 LETMD1 NCOA2 PRODH ZDHHC17 MPDZ RNF170 SENP6 SLC37A3 PAQR3 ANKRD27 UBAP2 MELK CBY1 CSPP1 ARIH1 CACNA1D TAOK1 PRDM5 ASH1L HDX KIF27 ARHGAP1 ACAD10 ELP3 TRIP11 CEMIP2 TBC1D30 TMEM63A NFATC2IP ATG10 SLC25A23 ACER3 MARK3 ADCY6 PAFAH1B2 BRWD1 FAM161B ZRANB3 NGLY1 DNAH14 BBS7 DHRS4L2 TASOR2 DTNA TBCEL MED24 TMEM161B FAM135A UBE2G1 RPAIN SEC24A MSH5 FBXL2 LRWD1 VEGFA CAPN7 GREB1 KRI1 EVI5 ATP7B DCUN1D4 CHEK2 RESF1 TTC21B FRMD5 AP3S2 RMND5B ERMP1 GRB14 BORA ZNF710 VPS50 LLGL1 HSDL2 EGLN1 UIMC1 IFNAR1 TRAPPC6B DENND1A EDRF1 TMEM131L RBM23 HBS1L ACD FCHO2 SUN1 KANSL3 BRCA1 SCAPER SPDEF ANKRD13C HMGN1 BBS1 GPHRA NVL LRRC51 TCF7L2 RPS6KC1 EYA3 ATAD2B RNF121 ZBTB35 DENND3 PTPN12 ZNF692 ANKRD26 CHN1 GIPC1 NADK MYO9A NDC1 XPNPEP1 ATM QRICH2 BTRC YEATS2 MED16 CFAP92 PPFIA1 AKR1E2 MDM2 HAUS7 ARHGAP12 CARD8 EDNRA DIP2B AP1S3 COMMD9 ZNF185 SDCCAG8 TMEM181 P4HA2 ANKAR TMEM116 PEX5

Column: 12864_2015_1541_MOESM3_ESM.xlsx-S2_-_B-Unnamed_1
Genes (448): NBEA UIMC1 KANSL3 PPRC1 HAUS7 ZDHHC5 TRAPPC6B BAZ1A SCMH1 RFTN1 SLC17A5 ANKRD27 TMEM245 PIGX NAA16 TBCEL ANKRD6 MIPOL1 MELK TRAIP CPNE1 AP1G2 SGK3 CCDC138 UHRF2 ESCO1 ELMOD3 TMEM209 DNAH14 TOM1L2 TMEM181 MCUR1 ZNF710 MPDZ GSN FUNDC1 ATG10 DISC1 RIPK1 ZRANB3 RAB3GAP2 TANC1 NADK NCOA2 CARS1 EOGT ANKRD13C ZHX3 TFDP2 ACAD10 DNM1L ZGRF1 NAT1 CSPP1 TMTC4 RPS6KC1 HAUS2 BTBD7 SDCCAG8 CCDC91 SENP6 HMGN1 MYO9A HPSE SLC35A5 NFATC2IP CHN1 FKBP15 EFR3B TXLNA ZBTB35 HBS1L ALG13 ENO3 ATXN2 ST7L CHEK2 LARP1B PPFIA1 IQCK NGLY1 HSF4 TTC21B WDR19 PRKX ASCC3 KLHL20 AMMECR1L PRUNE1 NBPF14 CASP8 KIF27 CHD7 ANO10 CACUL1 MPV17 SLX4IP CERT1 LLGL1 EDRF1 ERMP1 OGDH FCHO2 TOP6BL RYK DHRS4L2 TARBP1 ZYG11A MTHFSD TANGO2 XRN1 FANCM TAF6 CNOT2 IFTAP NMRK1 GRB14 ACER3 CSAD PKHD1 ABCC3 INTS4 MACF1 FAM135A COP1 FBXL2 RDM1 KLHL8 KIF13A ADCY6 GREB1 ZDHHC17 FAM120C TRIP11 HDAC8 XPNPEP1 RNF170 SEC16A IRF5 P4HA2 ATP7B TMEM116 HPS5 ARIH1 ANKAR TBC1D12 RELCH FARP2 SPATS2 VWA8 N4BP2L2 FANCI VEGFA ZNF621 HEATR5A PTGR2 SLC35B3 TRAPPC13 BRWD1 HSDL2 TMEM63A ULK4 FRMD5 ZNF562 SEC24A TMEM131L MBOAT2 FANCD2 TBC1D31 MSTO1 DLG1 ABCD4 SLC2A11 LRTOMT ATM TTC23 QRICH2 VEZT TMBIM6 FGGY FPGS GPR137B BBS1 COMMD9 UBA2 ZNF451 DENND3 TCTN2 PIKFYVE ABCB9 KRAS SUN1 RAP1GAP2 MRPL48 AP1S3 ZNG1F TBC1D32 CHFR TOMM40L DENND1A BACE2 TATDN3 NXPE3 TBC1D5 GIPC1 TBC1D25 CCDC66 EYA3 TMC4 EIF4G3 FAM76A IFNAR1 FAM149A NDC1 DCAF17 KAT6B HDX IL17RB GTF2I KNTC1 RBM28 PIGO LIN54 ASH1L MED24 SIPA1L1 YPEL5 MSH5 RMND5B SLC11A2 DENND2C USP37 YEATS2 PMS1 TUSC3 ZNF211 PEX5 NVL LMBR1L LRWD1 DMXL1 GTPBP10 IFT140 C22orf39 PRODH TMEM161B GCC2 ATAD2B MRNIP RAD51D POLL AP3S2 GIGYF2 TAOK1 MFN1 DIP2B CFAP92 ZNF692 CDK19 PTPN12 DRC8 MARK3 SH3BGRL2 WASF1 CD44 INO80 AARSD1 UBE2G1 TBC1D30 TTC13 CAPN7 DCUN1D4 GPHRA CBY1 ACOT8 NFKB1 SCRIB CACNA1D CPLANE1 BORA TSC1 SMPD4 MED16 MCPH1 TCP11L1 FAM184A HACE1 SYT7 ACADM PTK2 TSNAX NEK5 BBS7 SCAPER EDNRA CTNS VEPH1 RBM23 CSGALNACT2 ARHGAP21 FLOT2 APBB2 LY6G5C RET BRCA1 RPAIN TBC1D4 EVI5 ACHE IMMP1L KRI1 CRCP PRDM5 GXYLT2 TRMT1 CYP20A1 TUBGCP4 CAMSAP1 PARP12 CARD8 VMP1 ORC4 ELP3 FNIP1 SPDEF FANCG ST8SIA4 WRN BBOF1 TPTE HSF2BP SIRT3 PTCD2 BRD10 UPF2 ANKRD26 TRPM7 INTS9 SPG11 ARHGAP12 PAFAH1B2 DCAF6 TASP1 LRCH3 CCDC7 IQGAP3 WDR7 MAD1L1 MRPL55 WDR41 BTRC THRB ZNF185 HGS DEPDC5 LTBP4 SLC25A23 MDM2 PHYKPL ARHGAP1 SLC9B1 ACD PAQR3 ANXA2 SPOP DGKE PARPBP ENOSF1 TMTC3 AKR1E2 ENTPD6 SLC2A8 ABCC1 USP48 TASOR2 RANBP3 UGP2 BABAM2 MARK2 POMT1 MANBA DNA2 TET2 PCCA EPB41L2 SPAG1 WDR35 EGLN1 ERCC6L2 RANBP17 RESF1 RNF121 TASOR SCUBE2 UPF3A BRIP1 PUS7 PRIMPOL VAPB ZNF438 CRELD1 HNRNPM CEMIP2 VPS50 AGAP1 UBR3 UBE3A TADA2A YY1AP1 IL17RC JADE1 CLDN7 MFSD8 CDKL3 FBXL19 TCF7L2 POLR2J3 MUC1 PLSCR1 CEP295 WDR12 FAM204A ZFYVE27 SLC37A3 NBEAL1 SRBD1 CCDC83 KPNA5 CDK18 POC1B TOGARAM1 DAG1 DTNA FAM161B SNX19 DBNL ZNF532 DHDDS TARDBP ARHGAP4 LETMD1 CEP76 TSPAN14 KIFC3 DICER1 UBAP2 GPI FBXL13

Column: 12864_2015_1541_MOESM3_ESM.xlsx-S2_-_C-Additional_Table_S2_-_C_Retained_Intron_Ct-ERβ
Genes (262): CELSR2 MCM7 WDR45 TROAP DPP7 DXO CNOT3 PRODH CCDC78 TLN2 DDX51 CNBP REV1 ZYX PEX1 TMEM80 PLEKHH2 ULK3 DDAH2 GALT RPS27 ELF3 BRD2 FN1 REC8 ANK3 TGFB1I1 ZC3H18 GGA2 EWSR1 SH3BP2 CCDC14 MRPL52 CLK4 SGK1 RANBP1 MITD1 TPCN1 SDC3 PSRC1 NOP2 PTGES2 NELFE RRP12 NOL8 CCDC183 ALPK1 ZNF517 ABCA2 TRMT13 ADPRS CPSF7 WBP1 NME4 WDR73 BCS1L NOL3 MST1 NCAPH2 GTF2H2 BRAT1 SLC29A1 ARRDC1 LMLN SYNE1 ATP13A1 ACAD11 STX4 AKNA RUFY1 TXNRD2 ZNF7 RHBDF2 IRAK1 F12 JMJD8 MUS81 ZGPAT EEIG1 CASC3 FAM219B PLEKHG5 TRA2A IBTK CAD PIGQ PKD1 TCAIM RPL12 IDH3A RELT CLCN7 C6orf136 PAN2 MICALL2 TTC31 ATAD3B ZBED11 ARHGAP30 RREB1 FYCO1 C2CD2L DRG2 ISCU NUDT8 RACK1 IFRD2 ANKHD1-EIF4EBP3 TAF1C BAP1 CFAP410 DDX46 ST3GAL1 QTRT1 TNS3 MCOLN1 CMYA5 NGLY1 AMZ2 HNRNPH3 ZSCAN2 TAB3 GUK1 PLXNB1 RPS2 P3H1 CRTC2 CDK10 ZNF789 HAGHL CHKB BPHL BICD2 ACCS IL17RB SMARCC2 RAB24 LZTR1 EXOC7 DPAGT1 MLXIP HDAC7 RABL6 GTF3C1 WDR6 CFAP119 NPHP4 FBXL6 ZCCHC8 IQCK RBMX ZFC3H1 HEXD IL17RC MAPKBP1 OLFML3 FCSK CAPRIN2 WDR90 TCOF1 PCBP4 ANKRD13D NICN1 NEK9 YDJC LRRC51 FCHSD1 CDK18 TUBGCP6 MICAL1 MAN2C1 TAFAZZIN PCNX2 SETD5 CPNE1 DENND5A DUSP28 ADM ZNF711 ZNF598 MRNIP HAX1 PGAP1 ABTB1 SCARB1 ATXN7L2 CLK1 DGCR2 JMY TRPV1 RHOT2 RSRP1 EIF3C DDX11 POLR2G SASS6 LPCAT4 ATG16L2 DECR2 PER3 EZH2 SMPD4 ABCC10 ZBTB35 TTLL3 RPL10 MARF1 RNF123 KLC2 OGFOD2 CUL9 RPS6KL1 RPS18 EEF1D PICK1 AMBRA1 RUSC1 LARP1B CEP170 C8orf58 PRPF39 NAGPA KIF22 CC2D1B NAA25 B4GALNT3 MAP3K12 TRPT1 ERCC3 MBNL2 PHRF1 POMT2 FANK1 CENPT YBX3 PPM1M NR1H3 RAB26 CCNK KRIT1 TMEM184A FGD3 HSF4 TRAPPC2 B4GALT3 NDUFAF7 P2RX2 QRICH1 TMEM218 SAMD4A POGZ ATP5F1D WDTC1 ALS2CL PITPNM1 CBLB PFDN5 EFEMP1 DPM2 FADS3 APEX1 PHAF1

Column: 12864_2015_1541_MOESM3_ESM.xlsx-S2_-_C-Unnamed_1
Genes (263): RHOT2 CRTC2 NOL8 RAB24 TTLL3 CLK4 GTF3C1 ATP13A1 NICN1 RPL12 P3H1 CC2D1B WDR6 CPSF7 ZGPAT DPM2 ZSCAN2 IBTK RRP12 FAM219B SMARCC2 PHAF1 CAD ALS2CL SASS6 QRICH1 ANKHD1-EIF4EBP3 WDR90 TAB3 F12 IQCK MCOLN1 B4GALT3 FADS3 PER3 GALT PRODH YBX3 AMBRA1 DXO CHKB LMLN WBP1 PCNX2 PICK1 TRA2A PKD1 FCHSD1 CAPRIN2 PLXNB1 BPHL HAGHL WDR45 PRPF39 IRAK1 LZTR1 WDTC1 SAMD4A CFAP119 IFRD2 NPHP4 FCSK PCBP4 MRNIP DDX46 RHBDF2 SMPD4 FGD3 KLC2 NME4 PTGES2 QTRT1 TGFB1I1 NUDT8 KIF22 PSRC1 PLEKHH2 ABCA2 ZBED11 ZC3H18 ZCCHC8 CLCN7 BAP1 NEK9 RACK1 APEX1 DPP7 NAGPA RPS27 HNRNPH3 DDX51 ISCU CASC3 PPM1M TRPV1 NELFE RUSC1 REC8 FBXL6 ZFC3H1 PLEKHG5 NOP2 IDH3A ANK3 CCDC78 P2RX2 ZNF711 CCDC14 RNF123 SH3BP2 ACAD11 MAP3K12 MST1 CELSR2 DPAGT1 MAN2C1 GGA2 PITPNM1 DGCR2 EIF3C CFAP410 RAB26 ANKRD13D MICAL1 MITD1 HSF4 OGFOD2 TTC31 NOL3 IL17RC FYCO1 SLC29A1 TXNRD2 ATP5F1D ARRDC1 C8orf58 ZNF598 EZH2 ATG16L2 SDC3 RPS2 LRTOMT PFDN5 PIGQ ULK3 MARF1 HAX1 ST3GAL1 RPL10 PHRF1 ACCS TRMT13 OLFML3 B4GALNT3 EFEMP1 TMEM80 POLR2G MCM7 MLXIP CCNK CPNE1 STX4 IL17RB POMT2 RELT CLK1 ZBTB35 BRD2 TRPT1 CDK10 MAPKBP1 CCDC183 MUS81 RUFY1 C2CD2L DDAH2 PEX1 ABCC10 DECR2 PAN2 TCAIM CNOT3 MRPL52 ALPK1 NAA25 ZNF789 MICALL2 CENPT ADM FN1 DUSP28 JMY ATXN7L2 HDAC7 GTF2H2 HEXD RTEL1 RPS6KL1 BICD2 TMEM184A SCARB1 MBNL2 POGZ BRAT1 TROAP RPS18 NDUFAF7 TLN2 ZNF7 EEIG1 YDJC ERCC3 ABTB1 FANK1 EEF1D CDK18 C6orf136 RREB1 ATAD3B NCAPH2 EXOC7 ARHGAP30 ELF3 RABL6 CNBP RBMX TCOF1 AKNA TPCN1 DDX11 KRIT1 SGK1 SETD5 POLR2J3 TMEM218 RANBP1 DENND5A CUL9 TNS3 TUBGCP6 DRG2 LPCAT4 EWSR1 ADPRS TAF1C BCS1L WDR73 LARP1B AMZ2 CEP170 TRAPPC2 CBLB JMJD8 RSRP1 NGLY1 ZNF517 GUK1 PGAP1 NR1H3 SYNE1 REV1 CMYA5 ZYX

Column: 12864_2015_1541_MOESM3_ESM.xlsx-S2_-_D-Additional_Table_S2_-D_Alternative_3_splice_site_Ct-ERβ
Genes (194): FAM135A NEMP2 TMEM116 PPP1R12C ZC3H11A EI24 ZNF160 PPM1J LGALS8 FBXW9 EPHA1 MUS81 CTBP2 PKMYT1 C1orf159 CELF1 ANK3 FIRRM MPV17 DCAF5 FAM161A RSRC2 DCUN1D2 PHYKPL ANKRD13D RBM7 ZNF496 TFDP2 PDE4DIP DCAF11 SIRAL1 RBFOX2 NUP214 DRC4 TOE1 MIGA1 PLSCR1 SF1 TBL1XR1 TMEM184A SLC15A4 PFDN5 TNPO2 RBM3 SZRD1 B4GALT3 PRR13 FAM24B CHD3 ZNF169 TOM1 TMEM141 WDR45 MLST8 MAN2A2 INTS11 CCHCR1 MTA1 BAHD1 CFAP119 TTC13 LY6E PRRC2C MPPE1 CYTH2 ICE2 SETMAR CAST MVP YAF2 ACOT8 MGRN1 GIGYF2 SLC35A2 ALKBH1 KAT5 BUB1B BTN2A1 ZFYVE27 VEGFB SBNO1 NME6 NDUFAF5 TIMM17B PALS1 OGFOD2 SETD6 SYTL2 EIF4ENIF1 PSMA4 FAM193B RASAL1 DDIT3 VPS13D RPS6KB2 SMPD4 NICN1 SLC29A4 PSPH CENPV SPOPL BMAL1 BRD7 ZNF326 ZNF200 CACNB3 PUM1 SRSF10 SUPT20H TSGA10 MEIS2 SLC35H1 FCSK INTU LPIN3 SIK3 C14orf93 SLC25A39 CKMT1B SP100 PIP5K1A PLEKHG2 ATF6B ACLY AGTPBP1 EEF1D MIEF1 TCEA1 TRIT1 EML3 BLTP1 ANKRD17 PPP6R3 TMEM231 PLEKHH3 SH3TC2 WDR26 TDRD3 SAFB SMARCAD1 NIF3L1 ZC3H13 GLCCI1 EWSR1 SRRT FBF1 METTL15 TCF12 BOC INPP5B RSRP1 KDM2B SEC16A DMTF1 ARRDC1 ZNF433 ACAD10 TBCEL TFIP11 ZDHHC17 PEX10 HMGN1 ZNF302 RBM33 PTPN4 TAB3 TRMT44 EMC9 STXBP4 RTEL1 PILRB SLC25A36 CPLANE1 C21orf58 MYB TRAPPC14 PMM2 TATDN3 ZFP30 CEP57L1 MUTYH ANKS6 STARD3 RNF111 SENP6 SEPTIN8 ALS2CL OXNAD1 PATZ1 TJAP1 HCFC1 RUSC1 SLTM CLASP2

Column: 12864_2015_1541_MOESM3_ESM.xlsx-S2_-_D-Unnamed_1
Genes (196): SLC29A4 PSMA4 ACLY PALS1 LY6E PLSCR1 EIF4ENIF1 EPHA1 ZC3H11A PLEKHG2 C21orf58 SBNO1 FBF1 ALKBH1 SLTM SEC16A SLC35A2 SZRD1 NEMP2 FAM24B YAF2 WDR26 CFAP119 TRMT44 DMTF1 MYB ANKS6 TMEM184A TMEM141 HCFC1 ANKRD17 SAFB METTL15 DCUN1D2 EWSR1 PPP6R3 PDE4DIP TCF12 DCAF5 ZFP30 CENPV VEGFB SRSF10 TRAPPC14 TSGA10 SENP6 EMC9 TTC13 IKBKG SMPD4 GIGYF2 SLC15A4 PMM2 PFDN5 DDIT3 CEP57L1 DRC4 MUTYH INPP5B PPM1J ANKRD13D STARD3 FCSK TATDN3 TBL1XR1 MPV17 PEX10 TAB3 ZNF433 CHD3 SH3TC2 ZNF169 POLR2J3 SLC25A39 INTS11 ZDHHC17 LGALS8 C14orf93 SUPT20H STXBP4 EML3 MTA1 ARRDC1 ZNF496 MGRN1 AGTPBP1 RBFOX2 ZNF302 SLC35H1 NICN1 INTU PSPH RUSC1 TBCEL TFDP2 TRIT1 TOE1 TMEM116 FAM161A SIK3 ZNF160 PIP5K1A BAHD1 LPIN3 CYTH2 MIGA1 CTBP2 RBM7 BRD7 B4GALT3 PPP1R12C VPS13D ANK3 DCAF11 GLCCI1 ICE2 RBM33 MAN2A2 ALS2CL MEIS2 KAT5 CAST PKMYT1 TOM1 OXNAD1 TCEA1 MIEF1 PRRC2B ACOT8 SIRAL1 FIRRM CPLANE1 SEPTIN8 PHYKPL ZNF326 SLC25A36 SETMAR NUP214 PRR13 SETD6 MPPE1 HMGN1 SMARCAD1 NME6 ZC3H13 SPOPL RPS6KB2 PILRB RASAL1 SF1 NIF3L1 TFIP11 MUS81 WDR45 FAM135A BMAL1 CKMT1B EI24 ZFYVE27 MVP SRRT EEF1D BOC RNF111 MLST8 SP100 CACNB3 PTPN4 PUM1 C1orf159 CELF1 RSRC2 TJAP1 OGFOD2 FBXW9 TMEM231 PATZ1 TDRD3 RSRP1 ACAD10 FAM193B PRRC2C CLASP2 TNPO2 TIMM17B ZNF200 RBM3 PLEKHH3 BLTP1 BUB1B CCHCR1 ATF6B BTN2A1 SYTL2 KDM2B NDUFAF5

Column: 12864_2015_1541_MOESM3_ESM.xlsx-S2_-_E-Additional_Table_S2_-_E_Alternative_5_splice_site_Ct-ERβ
Genes (150): RNF185 MFF GOSR1 MAGOHB TMEM258 MAP3K4 CTNND1 GSTZ1 USP54 ZNHIT1 ZC3H18 USP4 BEND7 SCAPER STARD3 EPN3 WDR90 PPFIBP1 CEP131 SH3TC2 LCLAT1 MAN2A2 RNF13 CPNE1 NSD3 PLPP2 TANGO2 PRPS2 RCC1 PCM1 TRAPPC6B BACE2 SPATA18 POGLUT1 TRAPPC4 AKT2 NDUFAF6 CLEC16A FKRP SELENBP1 RAB17 UNKL NUP62 RNF123 CEP68 N4BP2L2 RAB3IP KAT6A LIG1 ABCD4 PYROXD2 ZNF7 NKAPD1 RFX5 ATP13A2 BCS1L TARBP2 CCDC78 MLX PSMD6 FANCA CLEC2D NCK1 KAT6B CEP170 DPH2 PCNX1 GUK1 FBXL19 PABPC1 PGAP2 PNPT1 TUBGCP4 FCF1 NOL8 TRMT10B STARD4 NAA10 MADD WDR26 IKZF2 PROM2 ADAMTS19 HID1 FGFR1 ZNF821 DGLUCY UBE2D4 RACK1 SLC12A7 STAT3 TRIM5 MGLL CNOT4 WBP1 NEMP1 LRSAM1 RPL7A PUM1 NBPF3 CHD3 PTPRU IFT81 TAFAZZIN FAM149B1 ZNF598 KANSL2 ZHX3 DDX47 PRMT1 ZWINT SPINT1 U2SURP STK11IP RELL2 KDM5C CLCN5 RPL12 INTS6L INTS4 CCDC7 TRRAP PTBP3 PLEC ZNF695 ABCG1 CRAMP1 TECPR1 ZBED11 HLCS MTRR MRPL55 RTEL1 PPP1R9A RABL2B ESRP2 PACRGL IDH3B MLKL CCNL2 PLEKHB1 ILKAP RALB NOAZFP UBE3B PPP4C MKNK1 STARD10 PER3 RAD52

Column: 12864_2015_1541_MOESM3_ESM.xlsx-S2_-_E-Unnamed_1
Genes (148): BCS1L ZNF7 TANGO2 PROM2 IFT81 MKNK1 LRSAM1 TECPR1 MLX CCNL2 NCK1 KAT6B PLPP2 ZWINT ZNF821 CHD3 POGLUT1 N4BP2L2 MAP3K4 CRAMP1 LCLAT1 INTS4 TRRAP RACK1 IKZF2 STAT3 RALB DDX47 TRMT10B UNKL KANSL2 NOL8 TRAPPC6B SPATA18 TRIM5 MAN2A2 CLEC16A TBC1D7 SLC12A7 STARD10 PNPT1 ZNHIT1 FAM149B1 WDR90 PTBP3 UBE2D4 NSD3 FGFR1 CCDC78 PPP1R9A CLCN5 STK11IP WDR26 NOAZFP ZC3H18 NAA10 ILKAP TUBGCP4 PCM1 CPNE1 AKT2 MFF USP54 SPINT1 TMEM258 ZNF598 U2SURP BACE2 SELENBP1 RNF123 PGAP2 MTRR HID1 DGLUCY FKRP IDH3B RCC1 CNOT4 ESRP2 CEP68 ADAMTS19 RAD52 RFX5 ABCG1 PER3 DPH2 RAB3IP CLEC2D ABCD4 RAB17 CEP170 PLEKHB1 FBXL19 NDUFAF6 WBP1 RELL2 PSMD6 STARD3 SCAPER KAT6A PLEC TARBP2 GOSR1 NKAPD1 INTS6L MADD RNF13 FANCA MRPL55 PTPRU PYROXD2 NEMP1 PCNX1 LIG1 FCF1 PRMT1 MLKL ATP13A2 USP4 MGLL STARD4 PUM1 PABPC1 RNF185 ZNF695 MAGOHB CTNND1 CCDC7 SH3TC2 TRAPPC4 PACRGL HLCS UBE3B RABL2B ZHX3 ZBED11 PPP4C RPL12 BEND7 PRPS2 KDM5C RPL7A NBPF3 PPFIBP1 NUP62 EPN3 GSTZ1 GUK1

Column: 12864_2015_1541_MOESM3_ESM.xlsx-S2_-_F-Additional_Table_S2_-_F_Skipping_Exon_Nt-ERβ
Genes (1028): CNST PLA2G12A SLC39A13 TMEM150A DELE1 ZFYVE19 WDFY3 CPEB2 ALDH5A1 EPS15L1 METTL25B SYNE4 NF1 TNIP2 DAB2 PBX3 FAM219B PUS7 TMEM267 SUPT20H PRRC2C SP140L RIBC1 METTL26 RELCH GPR180 XRCC3 SLC35D2 ZSCAN32 ARHGEF1 RNH1 MCAT DET1 ATP9B CHFR PEX11A RPN2 MPHOSPH9 WRAP73 ZNF573 ITGB1BP1 NBAS KIF21A GDPD5 TATDN1 ZFYVE16 CDC14B POLB FAHD2A PTAR1 RAD51D AMBRA1 MPDZ ARMC8 YPEL5 MLLT10 NUMB CCND3 FER UCHL5 SERPINB6 CEP63 HIPK3 PXDN FIGNL1 LCLAT1 MICAL2 NCK1 ZNF221 TAB3 EEF1AKMT1 IGFLR1 ALG13 KDM6A NRCAM IGHMBP2 CD44 TMEM116 DGUOK C1orf159 RPS6KC1 ZNF44 CNOT4 BTD SUV39H2 PIBF1 BCL2L2 GMIP ZNF345 AMPD2 USP53 DTNA SLC41A3 FAM76A IMPA1 KIAA0586 SREK1 TOR2A CDK12 MBNL2 MMP24OS ZNF732 IFT122 ATXN3 PRDM2 KCTD9 ITGB6 RAB11A RANGAP1 DNAI4 ERBB4 ANKRD12 THAP6 DUSP12 ZNF816 OCIAD1 TJP1 USP25 C6orf52 ZMYM6 PGPEP1 GATAD2A KIAA1328 ATG13 TNK2 ERG SLC24A1 POC1A ZNF418 SPRING1 NRM RBM4B IP6K2 CCDC180 USP45 TMEM263 PPP2R5C LACC1 STOML1 ZC2HC1A SRRT NEK4 BBX DMAC2 ENTR1 WDR53 CAP1 CCNJ TAF6 CNOT1 PLEKHA1 STRN3 TTC6 JADE2 TMCC1 CREM KDM8 NIPA2 RBM10 ZNF620 AURKA UBL7 CCNL2 TCERG1 ZCCHC17 DNAJB6 RWDD3 RNF121 R3HCC1L GALNS IQCB1 RNF146 LUC7L3 XIAP C9orf85 TRAPPC2 PDP1 RPS24 PRMT9 PPP2R3C FANCM DNAJC16 TOP3B BRCA2 TTLL1 FAM221A C15orf40 BCAR1 TRERF1 ZNF789 XPO1 RAB17 TTI1 CCDC191 SIRT5 OAZ3 BCS1L PRKX ST3GAL5 FAM227B SEMA3F NUP210L STEAP3 FGFR1 SUCO ZNF75A CCP110 PELI3 RIC8B ZNF821 OSBPL9 DRC4 MATR3 ATL3 HERC1 PDP2 STAG2 GXYLT1 CYB561D2 RAPGEF1 IQCH SENP1 DDX11 LYPLAL1 PDCD10 LIN9 MEF2A DICER1 EPHA1 CASTOR1 CS DBI C8orf58 XRRA1 PINX1 PRPF39 ZNF518A TXNRD3 TRIM33 ADGRV1 SLBP NPHP3 RASGRP1 ATG9A ZNF438 LRRC39 ZNF550 TGFBR2 SLMAP MLX GUF1 CHIC1 LIMCH1 CD151 CTSB MCEE PTK2 PRMT7 TUBGCP4 QTMAN RNF38 ZNF33B ANK3 IFT22 ATAD1 FAM110B KRIT1 INPP5K EDC3 SMG7 FBXW11 UBE3A SLC9A8 ZNF211 RNF19A ESPL1 ZNF490 SETD5 MYO18A BBOF1 CACNB3 FCHSD1 ANKRD28 IFNAR2 HMGN1 TM2D1 ATF7IP2 PLSCR1 CYRIB POLQ TCIRG1 NDUFA3 ATG2B PSD4 GNAS IFRD2 IFI27L1 NUDT14 PTCH1 YAP1 EPS8L2 DCAF6 ZFAND4 WDR33 ZNF138 HDLBP NAB2 ARHGAP17 STAMBP NDUFAF6 VEGFA ACAD10 PSTK MIOS SLC37A1 MYB GSDMB MNAT1 PDXDC1 PHF21A CATSPERG ABHD1 RHBDD1 PARPBP TANGO2 CCDC78 NR2C2AP GRHL1 TRAPPC2L ADGRG1 BCOR CANT1 FAM184A CEP290 AKIP1 MAP3K8 CLK2 COP1 MIS18BP1 TBC1D1 NTMT1 LRRC73 FIP1L1 GPR155 NBEAL1 KIF13A PARD3 FLAD1 NEK1 FILIP1L CCAR1 MAP3K9 MAST4 TBX3 GSN D2HGDH TANK NSMCE1 RNF111 PTP4A2 SIN3A CFAP44 CDCA7 OTUD7A DEDD2 PRKAG1 EDRF1 CARS2 MSRB3 EFNA4-EFNA3 GATB ZNF706 DNAJC4 UGP2 COBL LTBP4 MTMR2 KBTBD3 CARD8 CEP135 ATG12 URI1 ADARB1 CEP164 ANTKMT TMEM106B NSRP1 SRSF6 DGKH MTERF4 ABCB6 ASTE1 SENP6 SCML1 ETFA L2HGDH GARNL3 ZSWIM8 HECTD2 TMEM18 ENTPD8 TBCEL DENND10 DOP1A MAPKAP1 ZNF142 PTPN21 TTC23 MICOS10 HIRA USP54 ARMCX5 RBM47 TMEM117 ATOSA DHRS4 RET FNBP4 ZMYM5 ALDOC PGAP2 DEPDC1 C14orf93 ZFAND1 KTN1 ARID5B SPTBN2 KIAA1191 KIF16B GORAB HYOU1 TSPAN5 EML6 MIPOL1 TRIQK SF3A3 NUDT22 NIPSNAP2 ZNF484 MTO1 ALKBH6 TVP23C-CDRT4 FBXL13 OGFOD2 ZDHHC16 DPY30 NBEA KMT2E REPIN1 GGA3 RABGAP1 YBX3 PSPH ZHX3 FLOT1 SEPTIN7 NR2C1 PRUNE1 ENDOV RBM6 ATP6V1H ZNF561 ANKRD11 SCAMP3 SPATA7 CKB DRC8 LMO7 LMBR1L GCNT1 TRPS1 ANKMY1 UPK3B RBPMS FAM3A SPIN1 B3GALNT1 DENND2C ASTN2 C6orf163 HAUS8 WDR20 HMBOX1 UQCC6 DNMT3B HPS1 BANP TMEM87B MOK RAB3GAP2 HAUS7 THTPA MKS1 CNTRL CAP2 APH1B FZD3 CEP192 MCOLN3 CDADC1 MED15 SCLT1 POLR2J2 HELB TMEM218 GPR137C PTPN3 KANSL3 ZNF185 ERVMER34-1 TOPBP1 FBXO22 ADD1 TRNT1 ERMARD EPN3 TP53INP1 SYT7 MARK3 ZNF638 OAT NQO2 ZFX RACGAP1 NDUFAF5 TRA2A LRR1 SMARCC2 SOS1 KIF27 ZNF268 BBIP1 WBP1 SLC36A1 SLC25A14 SLC30A6 ZBTB41 CRACD ARVCF ZNF26 CYB5R5 SNAP47 TESK2 CHD3 MAP2 BCL2L12 CENATAC SLC22A4 NIPA1 USP15 PPFIA1 TMX3 AASDH SETX ATXN2 NEDD1 ZBTB7B USPL1 GNPDA1 PDGFC TM9SF4 USP37 DNASE1 CEP170 PRELID2 IFT88 CDK16 RGS3 NAAA CLEC2D MBD1 ARID4B GINS3 ANO6 INTS6 EPB41L2 KNSTRN RALGPS1 ELMO2 PIGC KLHDC1 NRDC STARD3 GPBP1 PLOD3 RMP64 DAG1 CAB39L FBXO44 FRS2 RASEF BRME1 C1D TSGA10 MBTPS2 VKORC1 ABHD14B EEF1AKMT3 GIGYF2 PLS1 ENSA RPGRIP1L IL15RA OSBPL1A PACRGL AKAP11 PALLD OSBPL6 THRB KCTD17 MAPK10 ADAM10 MSH3 SLC38A9 CCDC138 TRIB3 SERGEF POF1B NFIB PHOSPHO2 CPNE1 RBM41 ANKAR PTPN13 KIF12 USP21 ZSCAN25 MIER1 PIP5K1A BTBD9 RIF1 TSLIG1 JKAMP BMAL2 SCAF8 FAF2 ATXN7L2 TMEM161B ACAP3 NME6 TMSB15B PPP4C TFDP1 LRRC42 MKRN1 STXBP5 TIA1 AGBL5 TMEM129 TNRC18 TBL1XR1 FAM234A CENPE LUC7L TMEM50B CDK10 NKTR TRMT2B NEBL ARL13B L3HYPDH NAA16 PPFIBP1 NEK11 TET2 LARP1B DPCD RAD54B ZNF207 PCSK7 BIN3 GSE1 TTPAL KCTD21 USP47 ERCC6L GFPT2 OPA1 DHX15 EPB41 UBXN2B SEPTIN2 BDH2 ASAP1 NHS KIF23 AGAP1 SDCCAG8 SLC35E2B ZBTB38 PARP11 ZRANB2 DUS4L FKTN BORA PEX2 RUBCN ADNP NUDT7 COPS7A NCAPG2 MRPL48 TDRD5 USP13 SLCO4A1 DMKN HUWE1 SETMAR GCFC2 RPUSD3 TUG1 DHX30 P4HA2 ZMIZ2 CNOT8 UAP1 CDR2 ZNF133 SENP7 RBKS ANKEF1 WARS1 RPGR VMP1 PTER SPATS2 C5orf34 FOXN3 SEPSECS IL17RB TMEM44 TMEM184A FAXC VPS13D CCT6B ARHGEF10L ZNG1E CIZ1 NFAT5 PPIP5K2 SLC25A12 DIAPH3 ZCCHC10 VWDE PISD DPP8 NBEAL2 RAB30 VPS29 ZNG1C TMEM167A ATG16L2 CYP2J2 VAV3 PTPRK GCOM1 BLTP3B ANKRD42 ELAPOR2 SLC41A2 ENOX2 AMIGO2 COASY XPO6 PAAF1 CEP57L1 PLEKHB2 TPP2 RARG SERF2 GIT2 MAP2K4 TXNDC11 ARID1B MUTYH MACC1 UPRT ARHGAP12 HNRNPA1L2 N4BP2L2 SPOP MR1 CCDC83 MAPDA RMDN2 KANSL2 METTL23 ZNF496 YAF2 CDC25A PPP1R12A CD99L2 G3BP2 MTF2 GRB10 ZNF23 MTMR10 GRM4 CENPN MARCHF8 AOPEP SDR39U1 PRPF38B RFFL ARPP19 CCDC126 ACAA1 LETMD1 CDCA7L MAPT RHOT1 ALG11 MAP4K4 RAPGEF2 IL4R CLOCK ABCA5 DIP2A LSR TBC1D31 CLK1 SKA1 ZNF519 EVI5 PKIG FSTL4 ZNF641 CLK4 ATP5F1A KMT2C KIF9 ANKRD36B DDR1 TPD52L1 PUS1 CCNP ZNF433 FBF1 RSRP1 RNFT1 WASHC2C DCLRE1B EEF1D UBE2Q2 SFXN5 PRKAA1 P2RX2 UHRF2 LNX2 DYNC2H1 RPS3 TOP6BL CCDC18 CBY1 ZNF202 CSPP1 PNPLA8 MELK RABEPK PARP2 ZNF585B AMDHD2 CCDC32 DCAF17 VCPKMT GORASP1 MRPS28 ZDHHC7 ZNF506 VRK1 CCDC92 IPO11 KLHDC10 XNDC1N NGLY1 EXOSC3 IFNGR2 BRD8 LYPD6B MAPK8 TBC1D5 CREBZF USP19 TTLL3 LIN54 AP3S2 SAC3D1 PRRG1 RAPH1 METTL15 MYO9A LCA5L NDUFC1 USF2 PRC1 ATG10 SPMAP2 ZNF263 TM2D3 SLC25A36 TRMO CEP68 TMEM131 SLC16A14 ABL2 ANKRD49 MATCAP2 FOXJ3 HACL1 E2F6 ATAD2B USP10 IFT80 PPP6R2 ARL4A RAB11FIP3 CYB561D1 SYTL2 BAZ2B LPP AHI1 PWWP3A ZNF800 DCUN1D4 SS18L1 GUCD1 CES4A CIT PIKFYVE SH2D4A NUP214 DHX33 AGFG2 INTS14 SFMBT1 DNAH7 AKAP17A WASF1 ITPRID2 MFF RCOR3 ADAM32 SEC24B SLC4A7 RASSF7 NME4 CCDC148 MOSPD1 CHORDC1 TEX30 KLHL24 HPS4 TLK2 EMSY SDR42E1 AKT1 MAGI1 SRSF11 CSAD PPP1R12B ABCC5 MRNIP GGCT TDP1 RNF31 CCDC150 BCL2L11 LARP4 SLC22A23 CSNK2A1 TCF12 GEMIN7 ANKS3 FASTKD1 SSH1 RSRC2 NAPB ANXA11 WDR90 RNF43 BMP2K CATSPERB ZNF512 ZNF707 AFTPH POLD2 BCL2L13 SIRAL2 DMPK ENTPD6 MCRIP2 SPAG1 ENTREP1 TBC1D30 PTGES3L-AARSD1 DNM1 NISCH YEATS2 PLEC MARCHF7 ZNF195 SLAIN2 NUMA1 TAFAZZIN MTG2 PIEZO1 THEM4 SNED1 SMPD4 USP30 CALM2 STK32C CFAP300 FANK1 CASP8 ANKRD13D AKR1E2 INO80D MYNN ZNF384 HSF4 TARS2 HMGXB4 ELMOD3 DSE ABHD11 ASH1L RPAIN

Column: 12864_2015_1541_MOESM3_ESM.xlsx-S2_-_F-Unnamed_1
Genes (1030): ATG13 WDR20 CD99L2 YAP1 ARHGAP17 SKA1 B3GALNT1 TRMO DRC8 ARVCF MAP3K9 CHD3 WRAP73 AKAP17A ERG NDUFC1 SYNE4 ZNF433 NEK11 PARD3 SERPINB6 GPR180 TPTE HIPK3 SNED1 BRCA2 LMBR1L DDR1 HPS1 PELI3 AP3S2 LARP1B MACC1 KIF12 CREBZF FAM3A DNMT3B PALLD ATP6V1H MARK3 SUV39H2 DYNC2H1 NRM INTS14 CATSPERG ZDHHC7 RET CCDC191 MIOS ANKEF1 THTPA DEDD2 AMDHD2 TARS2 SREK1 SYT7 L2HGDH FOXJ3 STOML1 DNAH7 TBC1D30 FIP1L1 OGFOD2 KIF21A COPS7A ZNF620 PLA2G12A MAP3K8 FAM221A IGHMBP2 C2orf15 SLC25A36 HERC1 ATOSA MARCHF8 SRSF6 CDC14B DHX15 INO80D IP6K2 URI1 NUMB TM2D3 EPS15L1 CDK12 GORAB ERCC6L LRRC42 ABHD1 CIT TSGA10 MAP4K4 TUBGCP4 PGPEP1 MARCHF7 ZNF519 RPS24 TET2 RSRC2 LUC7L3 USP10 COASY ZMIZ2 EDC3 SRRT GCOM1 HELB CYB561D1 DMAC2 FZD3 IPO11 CEP170 GIT2 CATSPERB MELK NBEAL2 RBM4B KIF13A CCND3 SEPSECS SLC22A4 FAM76A STARD3 LCA5L CENPE MR1 TANK NUP210L DPP8 TSPAN5 VEGFA DNAJB6 CCNP TAF6 NUDT14 RNF111 PXDN SEMA3F LIN54 TMEM117 UBXN2B ATP9B MED15 TTC6 VMP1 TOP6BL TMEM150A NR2C2AP USP54 G3BP2 BIN3 ITGB6 MCOLN3 VPS29 RGS3 NME4 ADD1 SLC35E2B TPP2 ZNF707 WASF1 STK32C KRIT1 ATXN7L2 FBF1 CNOT1 KTN1 ATG10 DRC4 ATL3 TSLIG1 MKRN1 CHFR PPFIA1 ESPL1 FOXN3 GUF1 PPP1R12A SPAG1 SPTBN2 ZCCHC17 NAAA CKB PSTK NCK1 MIS18BP1 PEX2 LMO7 P2RX2 CNOT8 PTER KMT2C COBL SRSF11 KCTD21 SLAIN2 CDC25A LNX2 CBY1 HDLBP SPRING1 ADGRG1 CTSB SFXN5 SMARCC2 BMAL2 NIPA2 NGLY1 ANKRD13D NISCH FRS2 VCPKMT CYRIB DOP1A FAHD2A FBXL13 RPN2 EEF1AKMT1 TATDN1 MSRB3 ENSA ZNF490 FCHSD1 POLQ CSAD P4HA2 TMEM167A KMT2E SNAP47 AKT1 NUDT22 DENND2C KCTD17 DMPK C9orf85 TMEM161B ACAA1 YEATS2 RELCH KBTBD3 ALDH5A1 ARID1B PLEKHA1 ADGRV1 NCAPG2 IFI27L1 EEF1D ATG2B DGKH ARMCX5 CAP1 TBC1D5 RSRP1 EML6 TDP1 CDR2 SLC38A9 SLC41A3 ANKRD28 ACAD10 GFPT2 CCNL2 PAAF1 OSBPL1A TMEM184A GSE1 GCFC2 DELE1 PSPH UHRF2 HPS4 HECTD2 ZNF550 AGAP1 ENOX2 DIAPH3 UAP1 MYNN ZNF506 NAB2 ALDOC SS18L1 ZFYVE19 ZNF142 GRM4 WDR90 RBKS USP13 KCTD9 GGA3 FAF2 NUDT7 SDR39U1 XIAP KLHDC1 SDR42E1 ADNP ANKRD42 SLC36A1 EMSY RIF1 IFT80 ITGB1BP1 SLC30A6 PPP1R12B SEPTIN7 FIGNL1 HYOU1 IL15RA PTAR1 MSH3 USP30 NRCAM HMBOX1 BMP2K IFT88 CCDC83 RPAIN USP21 LCLAT1 CACNB3 ZNF44 WDR33 SLC25A14 VPS13D FAM184A CD151 GATAD2A ENTPD6 RNFT1 TNIP2 CCDC148 NEBL ZNF484 TMEM50B TTI1 ARHGEF1 SAC3D1 NPHP3 SLC39A13 PRMT7 USPL1 ZBTB7B BDH2 CCT6B EXOSC3 NEK1 SLC41A2 MOK ZNF706 MBNL2 RNF146 CEP63 ANKRD49 L3HYPDH ZNF512 RAPGEF1 SCLT1 UQCC6 PDXDC1 RPUSD3 ZNF816 RIBC1 ATG12 RPS3 DUS4L CARS2 MRPS28 PPFIBP1 RAB17 METTL15 BCL2L13 EPB41 ZDHHC16 ZNF518A ARID5B E2F6 ABHD14B IFNAR2 COP1 BCL2L11 MICAL2 TLK2 CS USP19 HMGXB4 PRC1 MAP2 ZNF75A PRUNE1 TNRC18 TRNT1 RFFL CYB561D2 SLC22A23 FLAD1 DTNA IL4R ZNF33B PLEKHB2 INPP5K NEK4 LIN9 RBM6 YAF2 SLCO4A1 RNH1 SOS1 TRERF1 SENP7 STRN3 PTPN21 FGFR1 CCDC18 KANSL3 MAST4 NDUFAF5 ZNF26 IQCH DNAJC16 RNF31 USP53 NME6 LIMCH1 MAP2K4 FANCM DNAI4 NUMA1 SP140L FER MEF2A MAGI1 WBP1 MOSPD1 CCAR1 CENATAC SENP1 FANK1 RABEPK DBI NBEA OSBPL9 UBL7 BANP DNASE1 CLK2 ZMYM5 CFAP206 CLOCK PRELID2 GRHL1 METTL25B BRME1 RHBDD1 ATXN2 CEP135 ANKAR IFRD2 TMEM263 PRKX MYO18A GEMIN7 YBX3 NRDC CIZ1 TTPAL SIRAL2 MAPT ARID4B PRRG1 SH2D4A CCDC180 SEC24B CAP2 SERF2 CHIC1 VAV3 SPIN1 BCAR1 MLX NTMT1 BCL2L2 SLC9A8 CLEC2D SUPT20H DIP2A MTF2 RNF19A MFF ZNF789 SLC16A14 TRAPPC2L USP37 RAB11A CCDC138 CARD8 HMGN1 ZMYM6 NR2C1 PIBF1 DCAF6 RUBCN ABL2 ST3GAL5 ZNF207 WASHC2C TNK2 TDRD5 PARP11 RPGR OAZ3 PMS2 NAPB SFMBT1 RAPGEF2 PHOSPHO2 KNSTRN THAP6 LRR1 TOPBP1 TXNRD3 RIC8B ZFX MYO9A CEP164 ZNG1E CPNE1 KDM8 SIN3A TCERG1 ZCCHC10 ZBTB41 ZNF561 RAD51D CANT1 ENTR1 CCDC78 ZNF641 ZC2HC1A BRD8 ZNF133 PLOD3 SENP6 KDM6A EVI5 MCRIP2 PHF21A PUS7 TTC23 TIA1 XRRA1 PTPN13 TMEM44 MAPK10 TRIB3 ZNF585B TUG1 GNAS ASTN2 TRPS1 CASTOR1 TOP3B PARPBP THEM4 NBAS AOPEP CDADC1 GNPDA1 TMEM116 TBX3 BAZ2B LACC1 GIGYF2 TRIM33 ANTKMT DAB2 RBPMS THRB C1D SPATS2 IFNGR2 NBPF15 AMIGO2 D2HGDH NF1 TFDP1 TMX3 ASTE1 DAG1 RASGRP1 ZNF821 MBD1 ZRANB2 SIRT5 ABHD11 POLR2J2 UCHL5 ATAD2B ETFA TRMT2B TMSB15B SLC24A1 CD44 MTO1 NEDD1 MYB GMIP BCOR CSNK2A1 NUP214 TP53INP1 AFTPH ABCA5 BLTP3B ZNF345 ERVMER34-1 RASEF PIEZO1 MTG2 RMDN2 STEAP3 CLK1 PDGFC GPR137C PTCH1 SMG7 SERGEF ARL4A ALKBH6 PTPRK RAD54B AKAP11 SPOP MUTYH GRB10 SF3A3 POLD2 MIPOL1 GGCT TOR2A ADAM10 ZNF438 CDK16 ZSCAN32 PUS1 MICOS10 UPK3B NBPF8 C6orf163 DEPDC1 HAUS7 ZFYVE16 PPP6R2 CASP8 RANGAP1 SCAMP3 ZNF732 PLS1 TMEM18 ATAD1 SOCS7 IL17RB CEP290 LRRC39 CREM LYPD6B TM2D1 MRNIP C14orf93 CYB5R5 ADARB1 NSMCE1 PTK2 TRA2A CALM2 LUC7L HUWE1 ANKRD11 SSH1 ZSWIM8 FAM227B BCL2L12 TBCEL VWDE ZFAND4 PTPN3 HSF4 TMEM129 ABCC5 RMP64 EPHA1 NKTR MPHOSPH9 ZNF211 DCLRE1B MATR3 R3HCC1L CDK10 METTL23 LRRC73 GINS3 KIF9 MBTPS2 LETMD1 VRK1 SLC35D2 CEP68 TMEM87B NDUFA3 LYPLAL1 JADE2 CES4A ZNF185 CCP110 DPCD PDP1 NFAT5 ACAP3 PLEC GCNT1 USP25 PKIG KIF23 CDCA7L BBIP1 ANO6 NFIB BTBD9 C8orf58 UGP2 ZNF138 IFT122 PRPF39 ASH1L WARS1 RABGAP1 SPMAP2 LPP NQO2 TBC1D1 FBXO44 UPRT QTMAN HACL1 PBX3 TBL1XR1 ZNF573 RCOR3 TESK2 LARP4 NBEAL1 OSBPL6 AMBRA1 SLMAP CEP57L1 ADAM32 STAG2 POC1A DHX33 C5orf34 ZNF195 AHI1 ANK3 DDX11 EDRF1 PSD4 MTERF4 KLHDC10 CSPP1 WDR53 FAM219B MATCAP2 MCAT FAXC TPD52L1 KIAA1191 ENTREP1 DMKN ANKMY1 PPP4C ZNF384 TM9SF4 EPN3 PRKAA1 CYP2J2 ZNF496 KIF16B POF1B NIPSNAP2 TMEM131 MTMR10 C1orf159 NAA16 GDPD5 AASDH RAB30 BORA GSN DSE GSDMB FAM110B TCIRG1 DPY30 AKR1E2 STXBP5 GPBP1 N4BP2L2 TRAPPC2 HIRA DNM1 NHS ZHX3 RAPH1 SLC37A1 RPS6KC1 ARHGAP12 BBOF1 CENPN ARL13B XRCC3 AURKA USF2 EEF1AKMT3 ENTPD8 ZNF268 ZNF202 FLOT1 LTBP4 DENND10 OTUD7A UBE2Q2 RPGRIP1L TEX30 ZFAND1 SLC25A12 TMEM218 PRMT9 ERBB4 CPEB2 KIAA0586 IQCB1 MPDZ RAB3GAP2 ZNF23 PIP5K1A TJP1 IFT22 IMPA1 SETX MNAT1 PTP4A2 INTS6 FKTN OPA1 TGFBR2 DHX30 DET1 CDCA7 KANSL2 RALGPS1 FNBP4 ELMO2 RHOT1 PPP2R5C ELMOD3 ZNF418 STRADA ENDOV CLK4 CAB39L TTLL1 MAPDA DNAJC4 AMPD2 KIAA1328 GUCD1 HAUS8 RARG RAB11FIP3 PISD SCAF8 CFAP300 ALG11 HNRNPA1L2 RBM41 JKAMP ANKS3 SPATA7 NDUFAF6 WDFY3 VKORC1 PIKFYVE ELAPOR2 OCIAD1 XPO6 DCUN1D4 DICER1 TMEM267 RWDD3 FILIP1L CCDC32 ITPRID2 SDCCAG8 ANKRD36B PGAP2 ATP5F1A USP47 PRPF38B RASSF7 FBXW11 CCDC150 EPB41L2 ASAP1 ZNF800 BCS1L USP15 ATF7IP2 PPP2R3C MAPK8 ZNF638 MKS1 ZNF263 C6orf52 REPIN1 PRRC2C STAMBP USP45 SUCO PEX11A IGFLR1 TRIQK GSTT1 KIF27 LSR GATB PINX1 SCML1 TXNDC11 GARNL3 RBM47 AGBL5 ABCB6 YPEL5 UBE3A DHRS4 ARHGEF10L RBM10 GORASP1 DGUOK CCDC92 BBX ANXA11 PDP2 ANKRD12 DCAF17 MLLT10 RNF43 PCSK7 NSRP1 ZNF221 TMCC1 FAM234A FBXO22 TMEM106B C15orf40 ALG13 CHORDC1 CFAP44 EPS8L2 PPIP5K2 OAT ATXN3 TTLL3 CCNJ ARPP19 ATG16L2 ATG9A CCDC126 SLBP METTL26 PACRGL CEP192 FSTL4 GXYLT1 MTMR2 TBC1D31 PRKAG1 RACGAP1 APH1B SMPD4 MCEE PARP2 TAB3 SETD5 POLB RNF121 CRACD GPR155 TVP23C-CDRT4 CNTRL DUSP12 AGFG2 AARSD1 CNST PIGC TANGO2 PNPLA8 NIPA1 MRPL48 XPO1 PRDM2 ARMC8 MAPKAP1 BTD AKIP1 GALNS TCF12 SLC4A7 SETMAR KLHL24 ERMARD ZSCAN25 SYTL2 PDCD10 CNOT4 ZBTB38 RNF38 FASTKD1 MIER1 PLSCR1
